Paper: PMC9643157
Source: Rummagene, which extracts columns of genes from supplementary tables. Genes are given as human symbols even where the study used another organism, and not in the table's order.

Column: fimmu-13-822834.nxml--Group
Genes (5): ACKR2, DIO2, DIO3, MAB21L3, RLN2
